Source: Rummagene, which extracts columns of genes from supplementary tables. Genes are given as human symbols even where the study used another organism, and not in the table's order.

Genes (5): FBXO2 FBXO27 FBXO17 FBXO6 FBXO44
Column: sensors-25-07570.nxml-Table_1-FBG

Paper: PMC12736870
